Source: Rummagene, which extracts columns of genes from supplementary tables. Genes are given as human symbols even where the study used another organism, and not in the table's order.

Genes (16): BCL6, CCL4L2, CNTNAP3, DUSP1, GNG7, GPR82, IFITM3, JUN, JUNB, NOL4L, PRSS21, RSAD2, SERPINB2, SLC25A37, ZNF107, ZNF467
Column: JCMM-28-e70110.nxml-TABLE_2-Unnamed_0

Paper: PMC11487681
